Paper: PMC9379288
Source: Rummagene, which extracts columns of genes from supplementary tables. Genes are given as human symbols even where the study used another organism, and not in the table's order.

Column: DataSheet_1.docx-0-Gene_targets
Caption: described previously (4). All primers used for SYBR Green real-time RT-PCR were listed in **Supplementary Table 1**  Click here for additional data file
Genes (8): ID2, PTK2, HOXD10, CD44, FBXL14, TBP, MLC1, GAPDH
